Paper: PMC5385823
Source: Rummagene, which extracts columns of genes from supplementary tables. Genes are given as human symbols even where the study used another organism, and not in the table's order.

Column: srep06280.nxml--GENE_NAME
Caption: genes. The functional details were scanned using Gene Ontology tool [http://amigo.geneontology.org/amigo] and depicted in **Table 2**  Significant gene ontology terms related to five novel altered genesMEIS1AGTR1DTLTYMSBAK1
Genes (5): AGTR1, MEIS1, DTL, BAK1, TYMS
